Source: Rummagene, which extracts columns of genes from supplementary tables. Genes are given as human symbols even where the study used another organism, and not in the table's order.

Genes (5): GPANK1 CLIC1 BAG6 MGAM C6orf47
Column: myz124.nxml--Genotype
Caption: μg/ml, and MFG (MIC ≥ 1 μg/ml) was noted in seven (10.93%, 7/64), four (6.**2**)  Sequences of the target genes in all FLZ-R (n = 4) and FLZ-SDD isolates (n = 7), and randomly selected FLZ-S isolates (n = 15)G5G2MGG4G6G3

Genes (6): CLIC1 C6orf47 PRB3 MSH5 BAG6 GPANK1
Column: myz124_supplement_tables.docx-5-Genotype
Caption: Click here for additional data file

Paper: PMC7398758
